Gene lists read by software from the paper's tables and supplementary files (Rummagene). Names were converted to human gene symbols, whatever the organism studied; row order is not kept.

Genes (6): EXOSC10, EXOSC2, EXOSC6, EXOSC8, EXOSC9, XK
Column: 41598_2024_84619_MOESM1_ESM.pdf-1-patkin_unit

Genes (5): EXOSC10, EXOSC2, EXOSC6, EXOSC8, XK
Column: 41598_2024_84619_MOESM1_ESM.pdf-2-p12

Genes (5): EXOSC10, EXOSC2, EXOSC6, EXOSC8, EXOSC9
Column: 41598_2024_84619_MOESM5_ESM.xlsx-GCMSdata_supplement-patkin_unit

Paper: PMC11730623
